Paper: PMC3711910
Gene lists read by software from the paper's tables and supplementary files (Rummagene). Names were converted to human gene symbols, whatever the organism studied; row order is not kept.

Column: pone.0068740.s004.xls-Supl_TableS1_TDT_hg19-Unnamed_10
Caption: presented in the Manhattan plot (Figure S2). We obtained 144 SNPs associated at P≤0.005 (**Table S1**)  TDT data and associated alleles and genes. 144 SNP resulted from TDT analysis at P≤0.005. OR, TDT odd ratio; CI L95 and CI U95, lower and upper 95% confidence interval for TDT odds ratio; Adjusted P-value, empirical p-value by adaptive procedure; A1/A2, A1: minor allele, A2: major allele; NP: number of permutations.(XLS)  Click here for additional data file
Genes (40): ANGPT1, BEAN1, C1QTNF7, CCDC3, CMTM4, CNTN4, CREB5, CRTC3, CSMD1, CTNNBIP1, ECPAS, EDEM2, ESM1, FHIT, FSTL4, HBG1, ITGA9, KLF12, MFF, MRPS18A, NAALADL2, NCLN, NFATC2, PHETA1, PIAS1, PLXNA2, PTPRD, ROCK2, SEMA6D, SH2D4B, SH3PXD2A, SHLD2, SLC26A11, SLC37A3, STC2, SULF1, TENM2, TLL1, TNK1, ZNF551

Column: pone.0068740.s006.xls-Foglio1-Table_S3_Candidate_genes_with_reason_for_inclusion
Caption: (51 genes; Table S1), the known causative genes (10 genes), and 210 functionally-related genes (**Table S3**)  Refined gene list. The table is including 221 gene symbols and criteria of inclusion. PMID, pubmed identification number; RGD, rat genome database (http://rgd.mcw.edu/).(XLS)  Click here for additional data file
Genes (215): ABCC8, ACACB, ACLY, ACVR1C, ACVR2B, ADRA2A, ADRA2C, AKAP5, ANXA1, BAD, BLK, CACNA1A, CACNA1C, CACNA1D, CACNA1E, CACNA1H, CACNA2D2, CAMK2D, CAMK2G, CAPN10, CARTPT, CASR, CCKAR, CD38, CDKAL1, CHRM3, CLCN3, CNR1, CPLX1, CPLX3, CPT1A, CPT1C, CYB5R4, DGAT1, DOC2B, DRD2, EFNA5, EIF2AK3, EPHA5, FAM3B, FAM3D, FASN, FFAR1, FKBP1B, FOXA2, G6PC2, GABBR1, GAL, GCG, GCK, GHRL, GHSR, GIP, GIPR, GLP1R, GLRX, GLUD1, GNAS, GPD2, GPLD1, GPR119, HADH, HHEX, HIF1A, HLA-DRB1, HLA-DRB5, HMGN3, HNF1A, HNF1B, HNF4A, HTT, IDE, IDH2, IFNG, IL1B, ILDR2, INHBB, INS, INSR, IQGAP1, IRS1, IRS2, ISL1, ITPR1, ITPR2, ITPR3, JAK2, KCNB1, KCNB2, KCNC2, KCNG2, KCNH2, KCNH6, KCNJ11, KCNJ12, KCNJ15, KCNJ3, KCNJ4, KCNJ6, KCNMA1, KCNN2, KCNN3, KCNN4, KCNQ1, KCNS3, LDHA, LDHB, LDHC, LEP, LRP5, MAFA, MARCKS, MC4R, MCU, MDH2, ME1, ME2, MICU1, MTNR1B, MYO5A, MYRIP, NEUROD1, NKX6-1, NNAT, NNT, NOS2, NR0B2, OGA, OXCT1, PC, PCK2, PCSK1, PDE3B, PDE4C, PDE8B, PDP1, PDX1, PFKFB2, PFKL, PFKM, PIK3CG, PIM3, PPP3CA, PPP3CB, PRKACA, PRKACB, PRKACG, PRKAR1A, PRKAR1B, PRKAR2A, PRKAR2B, PRKCA, PRKCE, PSMD9, RAP1A, RAP1B, RAPGEF3, RAPGEF4, RBP4, REST, RFX3, RFX6, RYR2, RYR3, SCN1B, SCN3B, SCN8A, SCN9A, SEC11A, SEC11C, SERP1, SFRP1, SIRT4, SLC16A1, SLC18A2, SLC25A16, SLC25A4, SLC25A5, SLC25A6, SLC2A1, SLC2A2, SLC30A8, SLC8B1, SMAD2, SNAP25, SOX4, SPCS1, SPCS2, SPCS3, SSTR5, STX1A, STXBP1, SYT5, SYT7, SYT9, TCF7L2, TFAP2B, TNF, TRH, TRPC1, TRPC4, TRPC6, TRPM2, TRPM3, TRPM4, TRPM5, TRPV1, TRPV2, TRPV3, TRPV4, TRPV5, UCN3, UCP2, VAMP2, VGF
